Source: Rummagene, which extracts columns of genes from supplementary tables. Genes are given as human symbols even where the study used another organism, and not in the table's order.

Genes (8): ACTB, CD44, ACTN1, ITGB1, MTOR, AKT2, AKT1, ACTN4
Column: 42003_2025_Article_8440.nxml-Table_1-Unnamed_0

Genes (7): CARD11, LDLR, GSDMD, MAPK3, SRC, KLF2, RIPK3
Column: 42003_2025_Article_8440.nxml-Table_2-Unnamed_0

Genes (21): ACTN1, CAMP, CAT, ATG7, CD44, ACTN4, ACTG1, CD274, CFTR, AKT2, CLEC4E, CCL2, C5AR1, CEBPB, AZU1, CARD11, C3AR1, AKT1, ACTB, C3, CASP1
Column: 42003_2025_8440_MOESM1_ESM.pdf-1-Unnamed_0

Genes (21): ELANE, CTSC, DCBLD2, CSF3, CLEC7A, DNASE1, CXCL1, ENTPD4, CTSG, FCAR, ENO1, DNAJB1, CXCR4, CXCL5, FCGR2B, F3, F2RL2, CYP27A1, FGL2, CXCL2, CLEC6A
Column: 42003_2025_8440_MOESM1_ESM.pdf-1-Unnamed_1

Genes (21): PRTN3, PF4, RIPK1, PARVB, PKM, S100A8, S100A12, PIK3CA, PRKG2, S100A9, SELPLG, OPA1, RIPK3, SELP, PADI4, P2RX1, PTAFR, SGK1, NLRP3, NOX4, PROCR
Column: 42003_2025_8440_MOESM1_ESM.pdf-1-Unnamed_2

Genes (17): STAT3, SOCS3, VENTX, TICAM1, SUCNR1, TIMP1, TLR8, TNF, SPP1, VCAM1, SRC, TLR2, WASL, TKT, TLR7, TNFAIP3, SYK
Column: 42003_2025_8440_MOESM1_ESM.pdf-1-Unnamed_3

Paper: PMC12227782
